Paper: PMC11140234
Source: Rummagene, which extracts columns of genes from supplementary tables. Genes are given as human symbols even where the study used another organism, and not in the table's order.

Column: JCMM-28-e18370-s002.docx-0-probes
Genes (51): FBXL7, S1PR1, FOS, NUP153, IL18R1, ATM, NRBF2, C19orf53, SUSD6, ZMIZ1, SGK1, GTPBP1, MRPL11, ATP6V1A, LRRK2, CDKN1B, ELOVL5, TMEM71, NAMPT, CD46, RAPGEF2, CHMP1B, MARCKS, NENF, CNEP1R1, MICOS13, DDX60L, TM2D3, SDE2, ACAP2, SDHD, PLBD2, RAB27A, TMEM43, PELI1, STX3, SLC15A4, RNF13, ERICH1, IFIT2, GOLM2, IFI27L1, DENND4C, CYB5R4, GCA, NUMB, RNF146, CMTM6, FAM174A, TSPAN31, RESF1

Column: JCMM-28-e18370-s004.csv--Target
Genes (1171): PRX, PDE8A, BDNF, KRT5, CIRBP, ZFAND6, WNT2B, RAB37, PFKFB2, TRIM65, ASXL1, NCOA1, FXYD2, ZSWIM7, NME1, ARHGAP19, UBE2L3, RAB3D, NPAS4, FLI1, DCSTAMP, NEU1, NR0B1, SERPINE1, TBC1D17, ASB5, BEST2, S100A4, TLL1, PAWR, PLXDC1, MBLAC1, ZNF574, XIRP1, SLC5A11, ATP2A2, ISCA2, ZNF703, NRAP, SUMO4, RAB26, ZDHHC2, ICOSLG, SSBP3, HPDL, ZBTB21, ROM1, PRELID3A, RABGAP1L, DNAH1, OCIAD2, VASP, REPIN1, STX17, HMGA1, HDAC3, NMT1, HLA-DRA, TFPI2, PSCA, NGF, MKLN1, RFFL, CERK, HSPB1, OSBPL10, DUSP4, ACADVL, MAB21L3, RTN4, ANXA10, ANAPC15, NFATC2, HS3ST2, GDNF, SPTBN5, GAB2, UNKL, SERINC5, CD40LG, ADGRF1, SALL1, POU4F3, RIPOR1, GSTP1, ARID1B, PPP1R9A, TMEM221, CENATAC, TENT5A, SPRR2A, PROK2, RAB30, STMP1, SPMIP5, CAPN12, NFX1, CA2, SLC3A2, ABCF3, CLCA2, VAT1, HOOK2, CLU, RASSF1, RIMBP3C, TEX19, NOS1, KIFC3, IFNLR1, S100P, EPS8L3, NDRG1, MID1, ITGA3, TAGLN2, BATF, HRH1, ZXDB, TNXB, PDIA3, HSPA1A, KRT7, FGF16, ERBB3, OR4C45, SHC1, COQ10B, FAM131C, SNCG, TBC1D8, NOL4L, SLC9A5, TAF10, DUS4L, RHOV, PHKA1, GJA1, AGPAT4, TMPRSS13, MARK1, PAK6, DAGLB, CIP2A, PRPF8, EEF1A1, TES, SOAT2, SACK1H, CAMKV, SEMA3F, TPD52L2, ZFP91, MTRFR, P2RY6, RUNX2, CLCN6, CDH17, TNFRSF1B, MAP3K14, TYSND1, VIT, MAP7D1, DOCK9, IL11, LIMA1, ANK1, ATP13A4, USP33, GASK1B, KDM3B, RAI14, PARP15, TPRG1, MICALL2, SH2D5, CLCF1, MAPK13, USP3, GBE1, MSANTD3, DDIT3, KLF10, POLD4, ABR, SERPINB1, ENO1, RAB9A, FUBP3, ARHGEF18, TNF, MALT1, DRAP1, TNPO1, PALS1, ALDH3A1, SFT2D3, TMEM144, MADD, SEPTIN4, MMP2, HPS5, MDC1, IKZF3, MT1A, ENO4, HELZ, CHODL, DENND1A, NR4A3, ANXA3, TTC22, MAF, PTGS2, PPP1R1C, CTTNBP2NL, PPP2R1B, MMP13, DOK3, GRIN2D, UCN2, PHLDA2, SPINK13, KLK9, CCDC70, NQO1, ZBTB43, MELTF, MBD6, MSR1, ULBP3, MACC1, TSPAN18, POGLUT3, TSHB, OR1Q1, IKBKG, MYG1, RASSF5, NKX2-8, ETS1, POLR2H, ZC3H12A, CHI3L1, SLC22A2, SMARCA5, FADD, PLEKHA4, SRPK2, CAST, PCSK6, NAA25, SDSL, CDHR4, BLZF1, IL33R, ELK4, EML2, RASSF3, DGKD, RPS6KA4, NBL1, LDB3, SP7, CLEC4M, MAPK9, FAF1, ITGA2, VAPA, MFSD11, CCND1, COQ8B, KLF12, IL6, SPATC1L, SREBF1, HSPA5, TRPV3, RPN2, AQP3, FERMT3, FOSL1, PDK1, OLR1, SUMF2, CSNK2A2, PLEKHG4, FLNB, VGF, OPA1, SMG6, RAB11FIP1, NPR2, BCL6, TGFB1, CLOCK, FTH1, HNF1A, UBC, EMP3, BHLHE40, LIMS1, ERRFI1, PLEC, RBBP7, GIGYF2, FCRLB, ATF2, MBNL1, MYCBP2, PATJ, KRT72, LAMC1, ZFYVE9, UBQLNL, KDM4C, C19orf33, SGSM2, ZNF207, ST7, DNAJA2, ANXA9, PICK1, CARD19, CRABP2, SMARCB1, PSMC6, TP53, GNG5, ANAPC5, PTPN4, PIWIL4, LHX2, CKS1B, MAP4K3, DMPK, PCDHGA4, KCTD20, MAD2L1BP, DHRS9, PCGF5, TCEA2, CHEK2, LYPLA2, IGFBP3, EIF4E, LEPR, CXCL8, RB1, VPS13D, SH3KBP1, PABIR3, GPR87, ELL2, MTMR2, TBC1D15, KYAT3, OR52B2, VAV3, ASPRV1, CCNY, CRK, BLCAP, EFHB, VIM, HEXB, SLC4A4, GPR68, CCSER2, SFN, NPTX2, KAT7, BRD8, ETFDH, RNF183, TTC31, RP1L1, BRCC3, LEKR1, RPL36A, FADS3, ACTBL2, INA, ZCWPW1, EXD1, FOS, SLC50A1, ELN, PRAF2, FAM131A, YOD1, NLK, KDM2A, EEF1D, BCL9, LAMA3, TNFAIP3, RAB13, RANGAP1, SHISA5, RSKR, SNX27, NPTXR, NPTN, GSN, LMNA, FAM180A, SOS2, MYH9, ABHD2, C6orf62, ANK3, CPNE8, ZNF233, NPB, FAS, PLXNA1, GNAL, C8orf48, SFRP4, ZNF771, COL7A1, TCIRG1, ITGA7, PRKAR2A, RAET1L, TAF4, ATPSCKMT, PNPLA3, TINAGL1, PCDH10, CALHM3, UBXN10, BCL9L, MMP1, ERCC1, HIC1, KCNK9, KCNMB2, ADRA1A, TUBB4B, CLDN7, BAZ2A, MTCH2, SNPH, CLIC3, TTLL2, AHCYL2, ENKUR, ZXDA, KCNAB2, CLASP2, SLC47A1, HTATIP2, LGALSL, TP73, MLLT11, UBALD2, E2F6, HSPA12A, GATA4, SLC25A19, S100A3, LMO1, GSG1, TBP, CERS2, RILP, VGLL3, GUCA1B, TRO, EYA1, ILRUN, PRKACA, SPRED2, MAPK8, DYNC1I2, LGALS3, TMEM100, ZFP36, GSTM4, UBALD1, SLC25A45, ATXN7L1, ZNF532, NEDD4, ICA1, AMN1, BEND6, S100A2, CTNNA1, UBA3, SMARCD1, VEGFA, KRTAP2-4, SERTAD1, SPRR1A, KLHL40, MAPK11, ZNF280A, PRSS54, KDM6A, WASF2, KAZN, ANXA1, SEPTIN9, AHCY, LCE3A, PLA2G2E, PLCL2, RBM25, HSPBAP1, TSPAN1, F3, GRHL3, RALGPS1, DOT1L, ABHD17B, ASPSCR1, FAM111B, SPRED1, IL12B, HOXD10, KRAS, TP63, AHNAK2, PRKRIP1, TAF15, ME1, ITPKA, PTPN3, STOML2, KCNH3, RAPGEF2, CSRNP1, CCNJL, INPP5A, PLP2, RAB27B, LRRC27, KLF5, CCL3, RELA, PHF10, DYRK1A, SYNGAP1, HIVEP3, TRAPPC3, QSER1, RIT1, PNPLA8, CCDC12, MICAL2, WNT1, TCF3, KLC1, CASTOR2, KLHL21, MMP7, RB1CC1, LY9, ZFYVE26, ARMH3, DHRS3, GLI4, MUC17, NTS, WFIKKN1, APBB2, GCNA, GTF2H4, SSH2, MATN1, CGA, HPCA, ANO1, KRTAP4-1, SPATA12, BRD2, PLCD1, PLAAT2, SLC35E4, PPP1R13L, CHST8, WDR59, CC2D1B, C11orf86, DTL, KIF20B, CPA6, ADRA1B, SBK3, BACH1, ADORA1, ANXA2, TUBB6, LTBP2, ESR2, EPS15, NEK2, SULT1A3, CSNK1E, CFAP57, GDPD3, STAT1, DYNLT4, PENK, LIMK1, S100A8, AARD, NRAS, SLC1A5, GADD45B, CDC14A, RCC1, DNAJC6, CSNK2A1, DLG3, PTN, RAB5B, CD247, CCR10, SCYL3, VIP, DOCK5, IFRD1, TGIF1, FAM117A, DGLUCY, TPPP2, OXT, MAP2K3, DGKG, KCNH4, MRPS16, OR1E1, SAAL1, HMGCS1, TMEM40, HSF5, CHRNA9, ST8SIA6, AQP1, TENT5B, MAPK14, RNF208, PDE4DIP, KIAA0319L, GTF2F2, IL12A, ISG20, ADAMTS16, ELK1, SHTN1, GABARAPL2, MAFG, NFATC3, IQCN, SLC25A44, NECAB3, PRSS53, CHCHD4, GPR108, SLC25A42, GRPR, F2RL1, RPS6KA1, SOCS6, SPRR3, ADARB2, HIP1R, PROCR, SLAMF9, ATP8B3, WRAP53, SMAD3, VWA5A, ACAP2, ATF3, UPRT, AHI1, METRN, HK2, PSMC1, RPP40, IL2, GTF2IRD1, RHOBTB2, RABL2A, KGD4, KLF15, CPEB4, JAK2, PGR, STBD1, C15orf62, ASB2, CD164, ATF1, LGR6, SELENOI, UBP1, PGM5, GARIN2, EEIG1, USF2, SHC3, BMERB1, KDM3A, PLEKHH3, SLC4A8, NUAK1, TP53INP2, JUN, TRPC5, TGFBR2, MIOS, COTL1, KRT16, MUC20, TRIM33, LAPTM5, LPIN2, CARD16, STX16, SAMD4A, FASN, MTUS1, CAP2, CACYBP, LRRN4CL, KIF20A, HSP90AB1, PSMG3, SLC34A3, IRF6, KRT8, CCNG1, JUNB, B3GALNT2, CXCR5, THAP10, SLC25A25, RHPN2, ATF7, EPS8L2, CASKIN2, ECE1, ABHD4, PGF, NECAP1, ZNF774, C6orf15, VEGFD, DDR1, PHF20L1, SLC25A12, ABCG5, GPATCH1, SIX4, EWSR1, CMAS, PLEKHM2, MAGEF1, FTL, ZNF595, ZNF710, EFTUD2, SULT1A4, ST7L, RNF115, RO60, SYNPO, DPCD, RPP21, ATP6V0B, MAP2, RARG, RNF34, NAP1L2, MFSD12, PAPSS2, FPGS, SPRY3, CARD8, KCNJ18, RNF217, SUMO3, BLMH, RBPJL, PRR21, SLC34A2, TRIM63, PTPRR, PLAUR, CEMIP, KRTAP15-1, PSMC5, SPMIP8, VMA22, MAP1LC3B, RNF224, PCDH17, CYP3A5, MAPK1, CCDC159, TRIB1, GKN1, NUBP1, CIAO2A, BUD31, GINM1, MFN2, SLFN12, RNF10, ADGRF4, TUBB3, TNNI3, WNT10B, ABCG2, PDGFRB, NDUFS8, CEBPG, KIF14, RABL2B, FRMD8, CARS1, TBL1XR1, DNASE1L3, CDK4, UTS2, KCNK10, TSC22D3, SRXN1, SLC41A3, EIF1AX, PDHA1, DCLRE1B, PTGR1, OR13J1, GPX4, JRK, RALGDS, SPATC1, TNFAIP6, CMIP, CACNA2D3, FCGR2A, IL3, MTMR11, ASB9, PTPN1, RPL26L1, NHERF2, SRR, NR2F6, NINJ2, RBM15, BDKRB1, ARTN, TMEM170B, CA4, MTFP1, CAPN2, GPC1, SLC9A8, NCOR2, NELFB, PORCN, MAP4K5, RPS6KA6, HBP1, KY, RUNX1, PTGDS, CELF1, CTPS2, SMO, NISCH, TM4SF19, RPAP1, ZNF219, DVL2, C2CD2, CD69, TAF1, HNRNPA0, CCL28, ADIPOR1, RPL36A-HNRNPH2, LPAR5, MMP9, SEMA5A, RPAP3, STK40, SLF1, YWHAG, OPTN, NEURL1, BFSP1, TRAF1, FOSL2, GABARAPL1, CCDC88B, BRAF, SDCBP2, BCL3, SIT1, PRDX6, GIP, AGPAT3, CIC, SLC26A1, CACUL1, ZNF512, AMPD3, AHCYL1, KRT6A, RBP4, RIMS3, RAD23B, LYPD1, HNF4A, STAT5B, COL5A1, MIDEAS, KCNN2, GRSF1, OR8G1, OVOL1, MYO1E, BCOR, MRPS24, BCAR1, TM2D2, IL1B, MMP3, SUMO1, CAPN15, XYLT1, KPNA7, SUN1, RXRB, VDR, WDR45, MRTFA, PSORS1C1, SLC35H1, SFTPC, CMBL, ZYX, PFN1, CCL5, NME1-NME2, JUND, OR1E2, SUMO2, FLNC, SLC67A1, LSP1, WDR13, TRAF2, PSMC2, PPP2R5A, PAXX, TNFRSF12A, PSMD9, VEGFB, CSNK2B, MAN1B1, REEP3, RTN4RL1, SPRED3, NPPA, STX3, TUBA4A, LCNL1, BTK, ADAMTS14, UBXN6, EIF3J, TOPORS, CHST4, GNAT2, SAMD3, SLC49A4, LDLRAP1, TCEANC, POLL, CCDC9, SMARCA2, LONRF1, INF2, TP53TG5, IQUB, CORO6, SH3BP5L, NOP53, SMAD4, DDI2, WDR81, TIMP1, NT5C2, NUP98, DIPK1B, KIF5A, MEF2D, DNASE1L1, RASA2, CNN1, SHC4, TEF, FUNDC2, FLACC1, LRFN1, STARD13, TSGA10IP, LBX2, MT2A, CDKN1A, MAP3K7, CBX6, BRICD5, ZBTB32, SLC24A2, HSPB6, KCNN4, TDRD3, ATG16L1, ARSG, CHCHD2, LHX6, CITED2, MAPK12, CLDN6, PLPBP, TRPV1, ZNF335, ZKSCAN1, KRT4, LIFR, FBRS, SIRT7, FDXR, HRAS, PIM2, MAST2, ROCK2, ITGA5, THAP9, ZNF718, CXCL14, HEPH, ECPAS, ASCC2, SCARF1, USO1, LY6K, MAPRE2, KLF4, NDRG4, BPIFB4, CCL4, C1orf226, OR6B3, TOB1, SGK2, SOX9, IL23R, BATF3, PIANP, MTMR4, NTF3, KCNN3, PRPS1, TUBB2A, THOC6, TMEM200A, C11orf24, PRSS36, RIN1, SYTL2, H3C8, REXO2, RELT, MAPK3, ANKRD28, SLF2, KHDC1L, ECH1, GPR20, PRSS41, PTH1R, ALOXE3, ZG16, SLC4A1, PCYT2, PCDHGB1, PLEKHA2, UBXN4, POLR2J3, CAMTA1, MFSD6, GNL1, UXT, LPXN, WNT11, CGN, RABGAP1, ATP1B1, UNK, DTNA, PLAA, CLIC1, EPHB2, NAXE, IL6ST, TRAF3, XBP1, PUSL1, PLEK2, SPTBN4, RBMXL1, CSF2, VEGFC, PLEKHG6, NEDD4L, TMEM131L, SHOC2, MKS1, GAN, CDK5, PLIN3, NFKB1, BICDL1, GPR3, MITF, SASH1, N4BP2, HTR3A, SNX29, KRT3, ADGRL2, MAPK10, ATOSA, SLC38A3, ADM, CDC14B, RARA, EPSTI1, HPCAL4, EDN2, HLA-DPA1, TTC1, USP53, TPM1, LAMB3, PEX11A, ASAP2, PDE4A, SCHIP1, SRI, OR8B3, SLC6A8, TCOF1, C10orf95, ZBTB20, HS3ST3B1, STK3, CD59, RTN4RL2
